Paper: PMC9307320 (part 16 of 25)
Source: Rummagene, which extracts columns of genes from supplementary tables. Genes are given as human symbols even where the study used another organism, and not in the table's order.

Column: si_table_5_ddac043.xlsx-dendritic-gene
Caption: AMD (n = 9) and control (n = 10) donors across each cell population (**Supplementary Material, Table S5**)  Click here for additional data file
Genes (1219): A2M, AAK1, ABCA1, ABL2, ACSL1, ACSL3, ACTB, ACTG1, ACTR2, ACTR3, ADA2, ADAM28, ADAM9, ADAP2, ADM, AFF4, AGFG1, AHNAK, AHR, AHSA1, AIF1, AKAP13, AKAP9, ALCAM, ALDH2, ALOX5AP, AMD1, ANKRD11, ANKRD12, ANKRD37, ANP32B, ANXA1, ANXA2, ANXA5, AP1B1, AP1S2, AP2M1, AP2S1, APLP2, APOE, APRT, AQP9, AREG, ARF1, ARF4, ARF6, ARGLU1, ARHGAP18, ARHGDIA, ARHGDIB, ARHGEF2, ARID4B, ARIH1, ARL4A, ARL4C, ARL5B, ARL6IP1, ARL6IP5, ARL8B, ARLN, ARPC1B, ARPC2, ARPC3, ARPC4, ARPC5, ARRB2, ARRDC3, ASAH1, ATF3, ATF4, ATF6, ATF7IP2, ATP13A3, ATP1A1, ATP1B1, ATP1B3, ATP2A2, ATP2B1, ATP5F1B, ATP5F1D, ATP5F1E, ATP5MC2, ATP5MC3, ATP5ME, ATP5MF, ATP5MG, ATP5MJ, ATP5MK, ATP5PD, ATP5PF, ATP6AP1, ATP6AP2, ATP6V0B, ATP6V0D1, ATP6V0E1, ATP6V1B2, ATP6V1F, ATP6V1G1, ATRX, AZIN1, B2M, B3GNT5, B4GALT1, BACH1, BAG1, BAG3, BASP1, BAZ1A, BCAS2, BCL2A1, BHLHE40, BHLHE41, BID, BIRC2, BIRC3, BLOC1S6, BLVRB, BMP2K, BNIP3L, BOD1L1, BRD2, BRI3, BRK1, BST2, BTF3, BTG1, BTG2, BZW1, C11orf58, C12orf57, C1QA, C1QB, C1QC, C1orf162, C3AR1, C5AR1, C6orf62, CACYBP, CALM1, CALM2, CALR, CANX, CAP1, CAPZA1, CAPZA2, CAPZB, CARD16, CASP1, CASP4, CAST, CBX3, CCDC88A, CCL2, CCL20, CCL22, CCL3, CCL3L1, CCL4, CCL4L2, CCL5, CCNI, CCNL1, CCR7, CCRL2, CCT4, CD14, CD163, CD164, CD302, CD37, CD4, CD40, CD44, CD48, CD53, CD55, CD63, CD74, CD81, CD83, CD84, CD86, CD93, CD99, CDC37, CDC42, CDC42EP3, CDC42SE1, CDKN1A, CDV3, CEBPB, CEBPD, CELF2, CEMIP2, CEP170, CFD, CFL1, CFLAR, CHCHD10, CHCHD2, CHD1, CHD2, CHD4, CHMP1B, CHMP4B, CHORDC1, CIRBP, CITED2, CKLF, CKS2, CLEC10A, CLEC2B, CLEC4E, CLEC7A, CLIC1, CLIC4, CLK1, CLTA, CLTC, CLU, CMTM6, CNBP, COMMD6, COPE, CORO1A, COTL1, COX17, COX4I1, COX5B, COX6A1, COX6B1, COX6C, COX7A2, COX7B, COX7C, COX8A, COXFA4, COXFA4L3, CPEB4, CPM, CPVL, CR1, CREG1, CREM, CSDE1, CSF1R, CSF2RA, CSGALNACT2, CSNK1A1, CSRNP1, CST3, CSTB, CTNNB1, CTSB, CTSC, CTSD, CTSH, CTSL, CTSS, CTSZ, CXCL1, CXCL16, CXCL2, CXCL3, CXCL8, CXCR4, CYBA, CYBB, CYCS, CYFIP1, CYLD, CYRIA, CYRIB, CYTH1, DAB2, DAZAP2, DBI, DDIT3, DDIT4, DDX17, DDX18, DDX21, DDX24, DDX3X, DDX3Y, DDX5, DEK, DENND4A, DNAJA1, DNAJA4, DNAJB1, DNAJB11, DNAJB4, DNAJB6, DNAJC3, DNAJC8, DNTTIP2, DOCK2, DOK2, DPYSL2, DRAM1, DRAP1, DSE, DUSP1, DUSP2, DUSP4, DUSP5, DUSP6, DYNC1H1, DYNLL1, EDF1, EEF1A1, EEF1B2, EEF1D, EEF2, EFHD2, EGR1, EGR3, EHD1, EIF1, EIF1AX, EIF1B, EIF2S2, EIF3A, EIF3E, EIF3F, EIF3H, EIF3J, EIF3K, EIF3L, EIF4A2, EIF4A3, EIF4B, EIF4E, EIF4G2, EIF5, EIF5B, ELF1, ELL2, ELOB, ELOC, ELOVL5, EMILIN2, EMP3, ENO1, ENY2, EPB41L2, EPB41L3, EREG, ERN1, ERO1B, ETF1, ETS2, ETV3, ETV6, EVI2B, EZR, F13A1, FABP5, FAM107B, FAM133B, FAM53C, FAU, FCER1A, FCER1G, FCGR1A, FCGR2A, FCGR2B, FCGR3A, FCGRT, FERMT3, FGD4, FGL2, FILIP1L, FKBP1A, FKBP2, FKBP4, FKBP5, FLNA, FLOT1, FNBP1, FNIP2, FOLR2, FOS, FOSB, FOSL2, FOXN3, FOXO3, FPR1, FRMD4B, FTH1, FTL, FUS, FXR1, FXYD5, FYB1, G0S2, GADD45B, GAPDH, GBP1, GBP2, GDI2, GEM, GK, GLA, GLIPR1, GLRX, GLS, GLUL, GMFG, GNA13, GNAI2, GNAQ, GNAS, GNB1, GNB2, GNG5, GOLGA4, GOLGB1, GPAT3, GPBP1, GPR132, GPR183, GPR84, GPRIN3, GPX4, GRB2, GRINA, GRN, GSN, GSTO1, GSTP1, GTF2B, GTF3A, GUK1, H1-10, H2AC25, H2AZ1, H3-3A, H3-3B, H4C3, HADHA, HAPSTR1, HBB, HBEGF, HCLS1, HCST, HDLBP, HERPUD1, HES1, HEXIM1, HIF1A, HINT1, HLA-A, HLA-B, HLA-C, HLA-DMA, HLA-DMB, HLA-DPA1, HLA-DPB1, HLA-DQA1, HLA-DQA2, HLA-DQB1, HLA-DRA, HLA-DRB1, HLA-DRB5, HLA-E, HMGB1, HMGB2, HMGN1, HMGN2, HMOX1, HNRNPA0, HNRNPA1, HNRNPA2B1, HNRNPA3, HNRNPAB, HNRNPC, HNRNPD, HNRNPDL, HNRNPF, HNRNPH1, HNRNPH3, HNRNPK, HNRNPM, HNRNPU, HSBP1, HSP90AA1, HSP90AB1, HSP90B1, HSPA1A, HSPA1B, HSPA5, HSPA6, HSPA8, HSPA9, HSPB1, HSPD1, HSPE1, HSPH1, ICAM1, ICAM4, ID2, ID3, IDI1, IER2, IER3, IER5, IER5L, IFI16, IFI30, IFITM2, IFITM3, IFNGR1, IFNGR2, IFRD1, IGSF6, IL10RA, IL13RA1, IL18, IL1A, IL1B, IL1R2, IL1RN, IL6R, INSIG1, INTS6, IQGAP1, IQGAP2, IRAK3, IRF1, IRF2BP2, IRF8, IRS2, ISG15, ITGAX, ITGB1, ITGB2, ITM2B, ITPR2, IVNS1ABP, JAK1, JAML, JMJD1C, JOSD1, JUN, JUNB, JUND, KCTD12, KDM6B, KIF5B, KLF10, KLF2, KLF4, KLF6, KMO, KMT2C, KMT2E, KTN1, KYNU, LAIR1, LAMP1, LAMP2, LAMTOR4, LAP3, LAPTM4A, LAPTM5, LCP1, LCP2, LDHA, LGALS1, LGALS3, LGMN, LILRB2, LIMS1, LIPA, LITAF, LMNA, LPAR6, LPXN, LRP1, LRRFIP1, LSP1, LST1, LY96, LYN, LYVE1, LYZ, M6PR, MACF1, MACROH2A1, MAF, MAFB, MAFF, MAFG, MAN1A1, MANF, MAP1LC3B, MAP2K1, MAP2K3, MAP3K2, MAP3K8, MAP4K4, MAPK6, MARCKS, MAT2A, MBNL1, MBP, MCL1, MEF2A, MEF2C, METRNL, MFSD1, MGAT1, MGP, MIDN, MIF, MKNK2, MMP19, MMP9, MNDA, MOB1A, MORF4L1, MORF4L2, MPEG1, MRC1, MRPL18, MRPS6, MS4A4A, MS4A6A, MS4A7, MSN, MSR1, MT-ATP6, MT-ATP8, MT-CO1, MT-CO2, MT-CO3, MT-CYB, MT-ND1, MT-ND2, MT-ND3, MT-ND4, MT-ND4L, MT-ND5, MT-ND6, MT2A, MTCH1, MTDH, MTHFD2, MTPN, MXD1, MYADM, MYH9, MYL12A, MYL12B, MYL6, MYLIP, MYO5A, MYO9B, MZT2B, N4BP2L2, NABP1, NACA, NAIP, NAMPT, NAP1L1, NASP, NBN, NCKAP1L, NCOA4, NDUFA1, NDUFB1, NDUFB2, NDUFB4, NDUFS5, NEDD8, NEU1, NFAT5, NFE2L2, NFIL3, NFKB1, NFKB2, NFKBIA, NFKBID, NFKBIZ, NINJ1, NIPBL, NLRP3, NOP10, NOP53, NPC2, NPM1, NQO2, NR4A1, NR4A2, NR4A3, NRIP1, NRP1, NRP2, NSA2, NUCKS1, NUCLEOLIN, NUFIP2, NUMB, OAZ1, OGFRL1, OLR1, OSBPL8, OSM, OST4, OTUD1, P4HA1, P4HB, PA2G4, PABPC1, PABPC4, PAK2, PAPOLA, PARK7, PARP14, PCBP1, PCBP2, PCF11, PCM1, PDE4B, PDE4DIP, PDGFB, PDIA3, PDIA4, PDIA6, PDK4, PEBP1, PELI1, PFDN5, PFKFB3, PFN1, PGK1, PHACTR1, PHLDA1, PHLDA2, PHYH, PICALM, PIK3R1, PILRA, PIM3, PKM, PLAU, PLAUR, PLCG2, PLD3, PLEK, PLEKHO1, PLIN2, PLK3, PLSCR1, PLTP, PLXDC2, PMAIP1, PNISR, PNP, PNPLA8, PNRC1, PNRC2, POLR1F, POLR2A, POLR2L, POMP, PPA1, PPDPF, PPIA, PPIB, PPIF, PPIG, PPP1CB, PPP1R10, PPP1R12A, PPP1R15A, PPP1R15B, PPT1, PRDM1, PRDX1, PRDX6, PRELID1, PREX1, PRKAR1A, PRMT2, PRMT9, PRNP, PRPF38B, PRPF40A, PRRC2C, PSAP, PSMA7, PSMB3, PSME1, PSME2, PSTPIP2, PTEN, PTGER4, PTGES3, PTGS2, PTMA, PTMS, PTP4A2, PTPN1, PTPN2, PTPRC, PTPRE, PURB, PYCARD, QKI, RAB11FIP1, RAB1A, RAB20, RAB21, RAB31, RAB5C, RAB7A, RAB8B, RAC1, RACK1, RAN, RANBP2, RAP1A, RAP1B, RAP2B, RAPGEF1, RAPGEF2, RASGEF1B, RASSF4, RB1, RBBP6, RBBP8, RBM25, RBM3, RBM39, RBM47, RBM8A, RBPJ, RCAN1, REL, REV3L, RGCC, RGS1, RGS10, RGS2, RHBDF2, RHOA, RHOB, RHOG, RHOQ, RILPL2, RIPK2, RNASE1, RNASE6, RNASET2, RNF13, RNF130, RNF144B, RNF145, RNF149, RNF213, RNH1, ROCK1, RPL10, RPL10A, RPL11, RPL12, RPL13, RPL13A, RPL14, RPL15, RPL17, RPL18, RPL18A, RPL19, RPL21, RPL22, RPL22L1, RPL23, RPL23A, RPL24, RPL26, RPL27, RPL27A, RPL28, RPL29, RPL3, RPL30, RPL31, RPL32, RPL34, RPL35, RPL35A, RPL36, RPL36A, RPL36AL, RPL37, RPL37A, RPL38, RPL39, RPL4, RPL41, RPL5, RPL6, RPL7, RPL7A, RPL8, RPL9, RPLP0, RPLP1, RPLP2, RPS10, RPS11, RPS12, RPS13, RPS14, RPS15, RPS15A, RPS16, RPS17, RPS18, RPS19, RPS2, RPS20, RPS21, RPS23, RPS24, RPS25, RPS26, RPS27, RPS27A, RPS28, RPS29, RPS3, RPS3A, RPS4X, RPS5, RPS6, RPS7, RPS8, RPS9, RPSA, RRAD, RRBP1, RSRC2, RSRP1, RTN4, RUNX1, RYBP, S100A10, S100A11, S100A4, S100A6, S100A8, S100A9, SAMHD1, SAMSN1, SAP18, SAP30, SARAF, SAT1, SAV1, SCAF11, SDC4, SDCBP, SDF2L1, SDS, SEC11A, SEC14L1, SEC22B, SEC61B, SEC61G, SEC62, SELENOK, SELENOP, SELENOS, SELENOW, SEM1, SEPTIN7, SERBP1, SERF2, SERINC1, SERP1, SERPINA1, SERPINB1, SERPINB9, SERPINH1, SERTAD1, SESTD1, SET, SF3B1, SFPQ, SGK1, SH3BGRL, SH3BGRL3, SH3BP5, SIPA1L1, SKAP2, SKIL, SKP1, SLA, SLAMF7, SLC11A1, SLC16A10, SLC16A3, SLC1A3, SLC20A1, SLC25A3, SLC25A5, SLC25A6, SLC2A3, SLC38A2, SLC3A2, SLC5A3, SLC7A5, SLC8A1, SLCO2B1, SLTM, SMAP2, SMCHD1, SMG1, SNAP23, SNRPB, SNRPD2, SNRPG, SNX10, SNX3, SNX6, SNX9, SOCS3, SOD1, SOD2, SON, SOX4, SP100, SPAG9, SPARCL1, SPCS2, SPCS3, SPI1, SQSTM1, SRGAP1, SRGN, SRP14, SRRM1, SRRM2, SRSF11, SRSF2, SRSF3, SRSF5, SRSF7, SSR1, SSR2, SSR3, SSR4, ST13, ST3GAL6, STAB1, STAG2, STAT3, STIP1, STK17B, STK4, STOM, STX11, STX4, SUB1, SUMO2, SYAP1, TACC1, TAF1D, TAF7, TAGAP, TAGLN2, TAMALIN, TANK, TAOK3, TAX1BP1, TBCA, TBXAS1, TCF25, TCF4, TCHH, TCOF1, TCP1, TENT5A, TES, TET2, TEX14, TFRC, TGFB1, TGFBI, TGIF1, TGOLN2, THAP2, THBD, THBS1, THEMIS2, TIMP1, TIMP2, TIPARP, TKT, TLE4, TLN1, TLR2, TM9SF3, TMA7, TMBIM4, TMBIM6, TMEM123, TMEM14C, TMEM165, TMEM176B, TMEM258, TMEM59, TMSB10, TMSB4X, TNF, TNFAIP2, TNFAIP3, TNFAIP6, TNFAIP8, TNFRSF1B, TNFSF13B, TNFSF9, TNIP3, TOMM20, TOMM7, TOP1, TPI1, TPM3, TPM4, TPP1, TPT1, TRA2A, TRA2B, TRAF1, TRIB1, TRIR, TSC22D2, TSC22D3, TSPO, TSPYL2, TUBA1A, TUBA1B, TUBA1C, TUBB, TUBB4B, TUT7, TXN, TXNIP, TYMP, TYROBP, UBA52, UBB, UBC, UBE2B, UBE2D3, UBE2S, UBL5, UBXN1, UBXN4, UCP2, UGCG, UGP2, UPP1, UQCR10, UQCR11, UQCRB, UQCRH, UQCRQ, USP15, USP36, USP53, UTRN, VAMP8, VAPA, VASP, VCAN, VEGFA, VIM, VMP1, VPS13C, VSIG4, VSIR, WAS, WDR45B, WIPF1, WNK1, WSB1, WTAP, XBP1, XRCC5, YBX1, YBX3, YME1L1, YTHDC1, YWHAB, YWHAE, YWHAH, YWHAZ, ZBTB10, ZC3H12A, ZC3HAV1, ZEB2, ZFAND2A, ZFAND5, ZFHX3, ZFP36, ZFP36L1, ZFP36L2, ZFYVE16, ZNF207, ZNF267, ZNF331, ZNF706, ZSWIM6

Column: si_table_5_ddac043.xlsx-dendritic-ensembl_id
Caption: AMD (n = 9) and control (n = 10) donors across each cell population (**Supplementary Material, Table S5**)  Click here for additional data file
Genes (1206): A2M, AAK1, ABCA1, ABL2, ACSL1, ACSL3, ACTB, ACTG1, ACTR2, ACTR3, ADA2, ADAM28, ADAM9, ADAP2, ADM, AFF4, AGFG1, AHNAK, AHR, AHSA1, AIF1, AKAP13, AKAP9, ALCAM, ALDH2, ALOX5AP, AMD1, ANKRD11, ANKRD12, ANKRD37, ANP32B, ANXA1, ANXA2, ANXA5, AP1B1, AP1S2, AP2M1, AP2S1, APLP2, APOE, APRT, AQP9, AREG, ARF1, ARF4, ARF6, ARGLU1, ARHGAP18, ARHGDIA, ARHGDIB, ARHGEF2, ARID4B, ARIH1, ARL4A, ARL4C, ARL5B, ARL6IP1, ARL6IP5, ARL8B, ARLN, ARPC1B, ARPC2, ARPC3, ARPC4, ARPC5, ARRB2, ARRDC3, ASAH1, ATF3, ATF4, ATF6, ATF7IP2, ATP13A3, ATP1A1, ATP1B1, ATP1B3, ATP2A2, ATP2B1, ATP5F1B, ATP5F1D, ATP5F1E, ATP5MC2, ATP5MC3, ATP5ME, ATP5MF, ATP5MG, ATP5MJ, ATP5MK, ATP5PD, ATP5PF, ATP6AP1, ATP6AP2, ATP6V0B, ATP6V0D1, ATP6V0E1, ATP6V1B2, ATP6V1F, ATP6V1G1, ATRX, AZIN1, B2M, B3GNT5, B4GALT1, BACH1, BAG1, BAG3, BASP1, BAZ1A, BCAS2, BCL2A1, BHLHE40, BHLHE41, BID, BIRC2, BIRC3, BLOC1S6, BLVRB, BMP2K, BNIP3L, BOD1L1, BRD2, BRI3, BRK1, BST2, BTF3, BTG1, BTG2, BZW1, C11orf58, C12orf57, C1QA, C1QB, C1QC, C1orf162, C3AR1, C5AR1, C6orf62, CACYBP, CALM1, CALM2, CALR, CANX, CAP1, CAPZA1, CAPZA2, CAPZB, CARD16, CASP1, CASP4, CAST, CBX3, CCDC88A, CCL2, CCL20, CCL22, CCL3, CCL3L3, CCL4, CCL4L2, CCL5, CCNI, CCNL1, CCR7, CCRL2, CCT4, CD14, CD163, CD164, CD302, CD37, CD4, CD40, CD44, CD48, CD53, CD55, CD63, CD74, CD81, CD83, CD84, CD86, CD93, CD99, CDC37, CDC42, CDC42EP3, CDC42SE1, CDKN1A, CDV3, CEBPB, CEBPD, CELF2, CEMIP2, CEP170, CFD, CFL1, CFLAR, CHCHD10, CHCHD2, CHD1, CHD2, CHD4, CHMP1B, CHMP4B, CHORDC1, CIRBP, CITED2, CKLF, CKS2, CLEC10A, CLEC2B, CLEC4E, CLEC7A, CLIC1, CLIC4, CLK1, CLTA, CLTC, CLU, CMTM6, CNBP, COMMD6, COPE, CORO1A, COTL1, COX17, COX4I1, COX5B, COX6A1, COX6B1, COX6C, COX7A2, COX7B, COX7C, COX8A, COXFA4, COXFA4L3, CPEB4, CPM, CPVL, CR1, CREG1, CREM, CSDE1, CSF1R, CSF2RA, CSGALNACT2, CSNK1A1, CSRNP1, CST3, CSTB, CTNNB1, CTSB, CTSC, CTSD, CTSH, CTSL, CTSS, CTSZ, CXCL1, CXCL16, CXCL2, CXCL3, CXCL8, CXCR4, CYBA, CYBB, CYCS, CYFIP1, CYLD, CYRIA, CYRIB, CYTH1, DAB2, DAZAP2, DBI, DDIT3, DDIT4, DDX17, DDX18, DDX21, DDX24, DDX3X, DDX3Y, DDX5, DEK, DENND4A, DNAJA1, DNAJA4, DNAJB1, DNAJB11, DNAJB4, DNAJB6, DNAJC3, DNAJC8, DNTTIP2, DOCK2, DOK2, DPYSL2, DRAM1, DRAP1, DSE, DUSP1, DUSP2, DUSP4, DUSP5, DUSP6, DYNC1H1, DYNLL1, EDF1, EEF1A1, EEF1B2, EEF1D, EEF2, EFHD2, EGR1, EGR3, EHD1, EIF1, EIF1AX, EIF1B, EIF2S2, EIF3A, EIF3E, EIF3F, EIF3H, EIF3J, EIF3K, EIF3L, EIF4A2, EIF4A3, EIF4B, EIF4E, EIF4G2, EIF5, EIF5B, ELF1, ELL2, ELOB, ELOC, ELOVL5, EMILIN2, EMP3, ENO1, ENY2, EPB41L2, EPB41L3, EREG, ERN1, ERO1B, ETF1, ETS2, ETV3, ETV6, EVI2B, EZR, F13A1, FABP5, FAM107B, FAM133B, FAM53C, FAU, FCER1A, FCER1G, FCGR1A, FCGR2A, FCGR2B, FCGR3A, FCGRT, FERMT3, FGD4, FGL2, FILIP1L, FKBP1A, FKBP2, FKBP4, FKBP5, FLNA, FLOT1, FNBP1, FNIP2, FOLR2, FOS, FOSB, FOSL2, FOXN3, FOXO3, FPR1, FRMD4B, FTH1, FTL, FUS, FXR1, FXYD5, FYB1, G0S2, GADD45B, GAPDH, GBP1, GBP2, GDI2, GEM, GK, GLA, GLIPR1, GLRX, GLS, GLUL, GMFG, GNA13, GNAI2, GNAQ, GNAS, GNB1, GNB2, GNG5, GOLGA4, GOLGB1, GPAT3, GPBP1, GPR132, GPR183, GPR84, GPRIN3, GPX4, GRB2, GRINA, GRN, GSN, GSTO1, GSTP1, GTF2B, GTF3A, GUK1, H1-10, H2AC25, H2AZ1, H3-3A, H3-3B, H4C3, HADHA, HAPSTR1, HBB, HBEGF, HCLS1, HCST, HDLBP, HERPUD1, HES1, HEXIM1, HIF1A, HINT1, HLA-A, HLA-B, HLA-C, HLA-DMA, HLA-DMB, HLA-DPA1, HLA-DPB1, HLA-DQA1, HLA-DQA2, HLA-DQB1, HLA-DRA, HLA-DRB1, HLA-DRB5, HLA-E, HMGB1, HMGB2, HMGN1, HMGN2, HMOX1, HNRNPA0, HNRNPA1, HNRNPA2B1, HNRNPA3, HNRNPAB, HNRNPC, HNRNPD, HNRNPDL, HNRNPF, HNRNPH1, HNRNPH3, HNRNPK, HNRNPM, HNRNPU, HSBP1, HSP90AA1, HSP90AB1, HSP90B1, HSPA1A, HSPA1B, HSPA5, HSPA6, HSPA8, HSPA9, HSPB1, HSPD1, HSPE1, HSPH1, ICAM1, ICAM4, ID2, ID3, IDI1, IER2, IER3, IER5, IER5L, IFI16, IFI30, IFITM2, IFITM3, IFNGR1, IFNGR2, IFRD1, IGSF6, IL10RA, IL13RA1, IL18, IL1A, IL1B, IL1R2, IL1RN, IL6R, INSIG1, INTS6, IQGAP1, IQGAP2, IRAK3, IRF1, IRF2BP2, IRF8, IRS2, ISG15, ITGAX, ITGB1, ITGB2, ITM2B, ITPR2, IVNS1ABP, JAK1, JAML, JMJD1C, JOSD1, JUN, JUNB, JUND, KCTD12, KDM6B, KIF5B, KLF10, KLF2, KLF4, KLF6, KMO, KMT2C, KMT2E, KTN1, KYNU, LAIR1, LAMP1, LAMP2, LAMTOR4, LAP3, LAPTM4A, LAPTM5, LCP1, LCP2, LDHA, LGALS1, LGALS3, LGMN, LILRB2, LIMS1, LIPA, LITAF, LMNA, LPAR6, LPXN, LRP1, LRRFIP1, LSP1, LST1, LY96, LYN, LYVE1, LYZ, M6PR, MACF1, MACROH2A1, MAF, MAFB, MAFF, MAFG, MAN1A1, MANF, MAP1LC3B, MAP2K1, MAP2K3, MAP3K2, MAP3K8, MAP4K4, MAPK6, MARCKS, MAT2A, MBNL1, MBP, MCL1, MEF2A, MEF2C, METRNL, MFSD1, MGAT1, MGP, MIDN, MIF, MKNK2, MMP19, MMP9, MNDA, MOB1A, MORF4L1, MORF4L2, MPEG1, MRC1, MRPL18, MRPS6, MS4A4A, MS4A6A, MS4A7, MSN, MSR1, MT2A, MTCH1, MTDH, MTHFD2, MTPN, MXD1, MYADM, MYH9, MYL12A, MYL12B, MYL6, MYLIP, MYO5A, MYO9B, MZT2B, N4BP2L2, NABP1, NACA, NAIP, NAMPT, NAP1L1, NASP, NBN, NCKAP1L, NCOA4, NDUFA1, NDUFB1, NDUFB2, NDUFB4, NDUFS5, NEDD8, NEU1, NFAT5, NFE2L2, NFIL3, NFKB1, NFKB2, NFKBIA, NFKBID, NFKBIZ, NINJ1, NIPBL, NLRP3, NOP10, NOP53, NPC2, NPM1, NQO2, NR4A1, NR4A2, NR4A3, NRIP1, NRP1, NRP2, NSA2, NUCKS1, NUCLEOLIN, NUFIP2, NUMB, OAZ1, OGFRL1, OLR1, OSBPL8, OSM, OST4, OTUD1, P4HA1, P4HB, PA2G4, PABPC1, PABPC4, PAK2, PAPOLA, PARK7, PARP14, PCBP1, PCBP2, PCF11, PCM1, PDE4B, PDE4DIP, PDGFB, PDIA3, PDIA4, PDIA6, PDK4, PEBP1, PELI1, PFDN5, PFKFB3, PFN1, PGK1, PHACTR1, PHLDA1, PHLDA2, PHYH, PICALM, PIK3R1, PILRA, PIM3, PKM, PLAU, PLAUR, PLCG2, PLD3, PLEK, PLEKHO1, PLIN2, PLK3, PLSCR1, PLTP, PLXDC2, PMAIP1, PNISR, PNP, PNPLA8, PNRC1, PNRC2, POLR1F, POLR2A, POLR2L, POMP, PPA1, PPDPF, PPIA, PPIB, PPIF, PPIG, PPP1CB, PPP1R10, PPP1R12A, PPP1R15A, PPP1R15B, PPT1, PRDM1, PRDX1, PRDX6, PRELID1, PREX1, PRKAR1A, PRMT2, PRMT9, PRNP, PRPF38B, PRPF40A, PRRC2C, PSAP, PSMA7, PSMB3, PSME1, PSME2, PSTPIP2, PTEN, PTGER4, PTGES3, PTGS2, PTMA, PTMS, PTP4A2, PTPN1, PTPN2, PTPRC, PTPRE, PURB, PYCARD, QKI, RAB11FIP1, RAB1A, RAB20, RAB21, RAB31, RAB5C, RAB7A, RAB8B, RAC1, RACK1, RAN, RANBP2, RAP1A, RAP1B, RAP2B, RAPGEF1, RAPGEF2, RASGEF1B, RASSF4, RB1, RBBP6, RBBP8, RBM25, RBM3, RBM39, RBM47, RBM8A, RBPJ, RCAN1, REL, REV3L, RGCC, RGS1, RGS10, RGS2, RHBDF2, RHOA, RHOB, RHOG, RHOQ, RILPL2, RIPK2, RNASE1, RNASE6, RNASET2, RNF13, RNF130, RNF144B, RNF145, RNF149, RNF213, RNH1, ROCK1, RPL10, RPL10A, RPL11, RPL12, RPL13, RPL13A, RPL14, RPL15, RPL17, RPL18, RPL18A, RPL19, RPL21, RPL22, RPL22L1, RPL23, RPL23A, RPL24, RPL26, RPL27, RPL27A, RPL28, RPL29, RPL3, RPL30, RPL31, RPL32, RPL34, RPL35, RPL35A, RPL36, RPL36A, RPL36AL, RPL37, RPL37A, RPL38, RPL39, RPL4, RPL41, RPL5, RPL6, RPL7, RPL7A, RPL8, RPL9, RPLP0, RPLP1, RPLP2, RPS10, RPS11, RPS12, RPS13, RPS14, RPS15, RPS15A, RPS16, RPS17, RPS18, RPS19, RPS2, RPS20, RPS21, RPS23, RPS24, RPS25, RPS26, RPS27, RPS27A, RPS28, RPS29, RPS3, RPS3A, RPS4X, RPS5, RPS6, RPS7, RPS8, RPS9, RPSA, RRAD, RRBP1, RSRC2, RSRP1, RTN4, RUNX1, RYBP, S100A10, S100A11, S100A4, S100A6, S100A8, S100A9, SAMHD1, SAMSN1, SAP18, SAP30, SARAF, SAT1, SAV1, SCAF11, SDC4, SDCBP, SDF2L1, SDS, SEC11A, SEC14L1, SEC22B, SEC61B, SEC61G, SEC62, SELENOK, SELENOP, SELENOS, SELENOW, SEM1, SEPTIN2, SEPTIN7, SERBP1, SERF2, SERINC1, SERP1, SERPINA1, SERPINB1, SERPINB9, SERPINH1, SERTAD1, SESTD1, SET, SF3B1, SFPQ, SGK1, SH3BGRL, SH3BGRL3, SH3BP5, SIPA1L1, SKAP2, SKIL, SKP1, SLA, SLAMF7, SLC11A1, SLC16A10, SLC16A3, SLC1A3, SLC20A1, SLC25A3, SLC25A5, SLC25A6, SLC2A3, SLC38A2, SLC3A2, SLC5A3, SLC7A5, SLC8A1, SLCO2B1, SLTM, SMAP2, SMCHD1, SMG1, SNAP23, SNRPB, SNRPD2, SNRPG, SNX10, SNX3, SNX6, SNX9, SOCS3, SOD1, SON, SOX4, SP100, SPAG9, SPARCL1, SPCS2, SPCS3, SPI1, SQSTM1, SRGAP1, SRGN, SRP14, SRRM1, SRRM2, SRSF11, SRSF2, SRSF3, SRSF5, SRSF7, SSR1, SSR2, SSR3, SSR4, ST13, ST3GAL6, STAB1, STAG2, STAT3, STIP1, STK17B, STK4, STOM, STX11, STX4, SUB1, SUMO2, SYAP1, TACC1, TAF1D, TAF7, TAGAP, TAGLN2, TAMALIN, TANK, TAOK3, TAX1BP1, TBCA, TBXAS1, TCF25, TCF4, TCHH, TCOF1, TCP1, TENT5A, TES, TET2, TEX14, TFRC, TGFB1, TGFBI, TGIF1, TGOLN2, THAP2, THBD, THBS1, THEMIS2, TIMP1, TIMP2, TIPARP, TKT, TLE4, TLN1, TLR2, TM9SF3, TMA7, TMBIM4, TMBIM6, TMEM123, TMEM14C, TMEM165, TMEM176B, TMEM258, TMEM59, TMSB10, TMSB4X, TNF, TNFAIP2, TNFAIP3, TNFAIP6, TNFAIP8, TNFRSF1B, TNFSF13B, TNFSF9, TNIP3, TOMM20, TOMM7, TOP1, TPI1, TPM3, TPM4, TPP1, TPT1, TRA2A, TRA2B, TRAF1, TRIB1, TRIR, TSC22D2, TSC22D3, TSPO, TSPYL2, TUBA1A, TUBA1B, TUBA1C, TUBB, TUBB4B, TUT7, TXN, TXNIP, TYMP, TYROBP, UBA52, UBB, UBC, UBE2B, UBE2D3, UBE2S, UBL5, UBXN1, UBXN4, UCP2, UGCG, UGP2, UPP1, UQCR10, UQCR11, UQCRB, UQCRH, UQCRQ, USP15, USP36, USP53, UTRN, VAMP8, VAPA, VASP, VCAN, VEGFA, VIM, VMP1, VPS13C, VSIG4, VSIR, WAS, WDR45B, WIPF1, WNK1, WSB1, WTAP, XBP1, XRCC5, YBX1, YBX3, YME1L1, YTHDC1, YWHAB, YWHAE, YWHAH, YWHAZ, ZBTB10, ZC3H12A, ZC3HAV1, ZEB2, ZFAND2A, ZFAND5, ZFHX3, ZFP36, ZFP36L1, ZFP36L2, ZFYVE16, ZNF207, ZNF267, ZNF331, ZNF706, ZSWIM6
